Paper: PMC5493145
Gene lists read by software from the paper's tables and supplementary files (Rummagene). Names were converted to human gene symbols, whatever the organism studied; row order is not kept.

Column: NIHMS866722-supplement-2.xlsx-ST3_Fusions-Unnamed_1
Caption: annotated with relevant clinical information and careful histopathologic review by several experienced hepatobiliary pathologists (**Table S1**)
Genes (41): OLA1, ATP23, ERBB2, MYO18A, UVRAG, PITPNM3, RASAL2, TAOK1, IL1RAP, ITGAV, RPA1, PTPRK, SHANK2, L2HGDH, FOXP1, TFG, SPNS2, ZNF311, VGLL4, CCDC32, PTPRS, TBC1D5, NCOR1, CLASP1, DST, SCARB1, ELAC2, PTPRF, TRIB3, EYS, IL6ST, BICC1, FGFR2, SPTBN2, PEPD, MAPKAPK5, SRGAP1, NIN, NRAS, SHROOM4, ABR

Column: NIHMS866722-supplement-2.xlsx-ST3_Fusions-Unnamed_2
Caption: annotated with relevant clinical information and careful histopathologic review by several experienced hepatobiliary pathologists (**Table S1**)
Genes (46): EYS, IFT172, PPP1R1B, CRK, MYH10, RABEP1, NIN, SMNDC1, CLDN14, TTBK1, CADM2, ZNF208, UBC, ROBO2, ADGRG7, CAB39, L2HGDH, NCOR1, TBC1D30, SIRPG, SH3RF2, NEU3, HRH1, FGFR2, CBX3, CCDC186, GAB2, SRGAP1, SLC24A3, COPA, SHTN1, AR, P2RX5, NF1, ZNF706, ACAD10, SHANK2, BICC1, HIC1, WDR81, TPM4, MICALL2, SPCS2, FRK, PSMD11, FBXO11

Column: NIHMS866722-supplement-2.xlsx-ST5_Novel_Gene_Sets-Unnamed_1
Caption: annotated with relevant clinical information and careful histopathologic review by several experienced hepatobiliary pathologists (**Table S1**)
Genes (273): SMYD2, EED, DMAP1, YEATS4, CARM1, SIRT3, SMARCA4, CHAF1B, VPS72, HIF1AN, JMJD4, TRDMT1, KMT2B, BAP1, SETD1A, KDM5A, TGM2, KDM5C, HDAC4, CSNK2A2, XCL1, AGO4, GTF2F1, KAT6A, GTF2B, AICDA, CLOCK, RBBP4, BAZ1B, CBX8, SETD1B, KDM2A, CBX6, SMARCD3, SMARCA1, HDAC5, RBBP5, HDAC2, HAT1, PHF21A, KDM4D, MDM2, ZBTB33, SMARCD1, MBD3, TAF2, GTF2H4, KDM5B, KDM6B, KMT2A, ASCL1, KMT2E, BRD8, MTA1, KAT6B, EZH1, THOC6, BRD3, MECP2, CDYL, USP22, HMG20B, SETDB1, DICER1, SIRT4, JMJD6, ASF1B, SMARCB1, MGA, HDAC1, DAPK3, CBX7, KDM3A, CHD8, KMT2D, HR, TBP, TBL1XR1, KMT5A, APOBEC2, EPC1, SMARCE1, PHF1, HDAC3, NCOA3, CBX1, MST1, ING5, DLK1, CHD1, AGO3, TET2, PCGF5, DNMT3A, XRCC5, CSNK2A1, PALLD, CSNK2B, KMT5C, GTF2H1, UHRF1, RNF2, PHC2, PIWIL1, SSRP1, GTF2A1, PHF8, SMARCA2, PRDM2, GTF2H3, BPTF, KLHDC2, HDAC10, CXXC4, ATRX, GADD45A, AGO2, HSPBAP1, PHC1, RBBP7, CBX4, DNMT1, NSD3, MTA3, HDAC11, PCGF6, USP3, SETMAR, USP21, KDM4C, KDM1B, EHMT2, BRD4, UBE2A, PHF2, HASPIN, GTF2H5, SMARCD2, SFMBT1, SMARCA5, PHF20, KAT7, MORF4L2, KDM4B, SETD2, BMI1, CBX2, USP16, RNF20, POLR2A, DNMT3B, PHC3, CHD2, USP7, NSD2, JMJD7, KDM8, SIRT2, SIN3B, TAF9, UBR2, KMT2C, ELP3, RIOX2, JMJD8, EZH2, YAF2, SIRT1, TAF6, TRRAP, PCGF3, PCGF1, ACTR6, PYCR1, BAZ1A, CHRAC1, DOT1L, CHD4, ING1, CXXC1, SUZ12, HMGB1, SIRT5, CXXC5, RING1, E2F6, KDM3B, ACTL6A, ASF1A, TYW5, MBD4, KMT5B, NSD1, CBX3, PBRM1, UCHL5, GTF2E2, KDM1A, SMARCC1, L3MBTL2, GTF2E1, ARID1A, POLR3A, GADD45B, SUV39H2, MLLT1, CHD6, HDAC6, MYSM1, ACTR8, MEN1, RREB1, CHD3, ASH1L, MBD2, JARID2, CHD7, RYBP, ZMYM2, HDAC8, BANF1, KDM7A, RUVBL2, TAF1, PCGF2, ING2, KDM2B, RPS6KA3, ACTR5, SIRT6, PRDM6, KDM4A, KDM5D, MBD1, GTF2F2, HDAC9, GTF2H2, BCOR, GTF3C4, PRDM9, MGMT, TAF3, UTY, MTA2, SUV39H1, KAT5, TET3, CBX5, JMJD1C, ARID1B, RNF40, GTF2A2, KAT8, TET1, CREBBP, KDM6A, RNF168, ARID2, ING4, BRD1, ING3, SETDB2, CTBP2, PHF19, ASH2L, YWHAQ, PHF20L1, PRMT5, SETD7, UBE2E1, BRD2, UBE2B, RUVBL1

Column: NIHMS866722-supplement-2.xlsx-ST5_Novel_Gene_Sets-Unnamed_2
Caption: annotated with relevant clinical information and careful histopathologic review by several experienced hepatobiliary pathologists (**Table S1**)
Genes (240): CHD8, USP7, PCGF1, JMJD6, SMARCA2, SIN3B, CHD4, NCOA3, PCGF3, MTA2, CTBP2, TET1, SIRT1, HIF1AN, MDM2, HDAC2, TGM2, KMT5B, CHD3, KLHDC2, ING5, CXXC5, MECP2, HDAC6, NSD3, CBX7, YWHAQ, HDAC1, KMT2E, BRD2, SMARCD1, AGO3, KDM4C, PBRM1, MBD4, CHD6, KAT6A, RBBP5, PHF2, ARID2, PHC1, CHAF1B, RNF20, SETD1A, BCOR, XCL1, UBE2B, JMJD7, HDAC5, SMARCA4, UHRF1, TBL1XR1, MGA, CHD1, DICER1, KMT2A, KAT6B, BANF1, ASF1B, MLLT1, CBX3, AICDA, SUV39H1, PCGF2, KDM3A, EPC1, TBP, CBX8, KDM5C, YAF2, RING1, PCGF5, HASPIN, RIOX2, CXXC4, KDM5B, USP22, SETD1B, KDM2A, ASH1L, KDM5A, ING3, UBE2E1, POLR3A, USP16, SIRT6, BRD8, RNF40, MEN1, ATRX, E2F6, NSD1, SETMAR, HAT1, KDM7A, KDM8, BAZ1B, EHMT2, ARID1A, CBX1, PRDM2, KMT2B, SUZ12, RYBP, PHF8, KMT5C, THOC6, HDAC9, KDM1B, PHC2, JMJD4, PHF20L1, PHF20, KDM5D, RPS6KA3, UBR2, TRRAP, MST1, APOBEC2, SETD7, KMT2D, CREBBP, PHF1, ING1, KAT8, KDM4A, SUV39H2, MGMT, PRMT5, PHF21A, CARM1, KDM2B, HDAC4, DOT1L, SMARCE1, ASF1A, ZBTB33, BPTF, CBX6, MBD3, JMJD1C, KAT5, MBD1, SETDB2, PCGF6, CXXC1, MTA3, PRDM9, KDM4D, KMT2C, EED, BMI1, ASH2L, KDM3B, NSD2, MYSM1, UCHL5, ARID1B, USP3, CBX2, MTA1, DNMT1, HDAC8, EZH2, JMJD8, HR, HMG20B, BRD4, L3MBTL2, USP21, DMAP1, KDM4B, CDYL, BRD3, KDM6B, CLOCK, UBE2A, SIRT3, HDAC10, RNF2, RBBP7, CBX4, RREB1, SMYD2, ACTL6A, MBD2, SMARCD3, RBBP4, KDM1A, SETDB1, TRDMT1, BRD1, EZH1, SFMBT1, ASCL1, PIWIL1, KAT7, TET3, DNMT3B, POLR2A, BAZ1A, RUVBL1, SMARCA1, ELP3, CHD2, VPS72, AGO2, SSRP1, MORF4L2, ING2, HSPBAP1, PHF19, SMARCC1, BAP1, HDAC3, CHD7, TET2, ING4, TYW5, KMT5A, HDAC11, JARID2, KDM6A, SMARCA5, SMARCB1, CHRAC1, HMGB1, ZMYM2, RUVBL2, SMARCD2, AGO4, PHC3, PYCR1, SETD2, RNF168, PRDM6, YEATS4, PALLD, DNMT3A, CBX5

Column: NIHMS866722-supplement-2.xlsx-ST5_Novel_Gene_Sets-Unnamed_3
Caption: annotated with relevant clinical information and careful histopathologic review by several experienced hepatobiliary pathologists (**Table S1**)
Genes (502): PHF13, CENPA, ESCO2, KDM8, ZMYM6, CHD7, DNMT3A, PARP9, NCOA6, MYC, H3C6, SCML2, SUPT7L, SIRT5, SMARCC2, TAF1L, AEBP2, SET, L3MBTL4, PRKCB, HDAC8, KDM7A, PCNA, ARID1A, KDM5C, CHD4, LMNA, PRMT2, TDRD3, CHUK, SETDB2, PARP6, KMT2C, PARP11, PARP12, TRRAP, DPF2, KMT2E, H2BC12, HMGN4, TAF5L, PARP14, SUPT3H, INO80B, NSD1, EHMT1, SHPRH, EED, MECOM, TADA2B, MBD4, PHF20, TAF3, MIS12, PBRM1, H3-5, PRDM8, H1-10, HIRA, MST1, ZMYM4, CHD8, CLOCK, H1-0, TAF10, MBD3, SMARCB1, NBN, TAF1, RIOX2, MYSM1, UBR4, ING3, EYA2, ESCO1, ZWILCH, TRIM33, CBX7, SIRT3, H2AX, MIS18BP1, SCMH1, BRCC3, UBR3, PHF2, NCOA3, BRD7, DAXX, KDM5D, TAF6L, CREBBP, SMARCD3, PHF12, DTX3L, SUV39H2, RNF168, PRDM2, MCM4, MTA2, KMT5C, ZMYM3, KAT7, MBD1, BRWD1, HDAC10, PARP3, H2AJ, HJURP, PHF8, NEK9, PHC3, RAD51, PRDM7, AP2A1, WDR5, SKA2, MTF1, HCFC1, UBR5, PHC2, ZMYM2, EHMT2, NSD3, ACTR5, KAT6B, PARP2, KAT5, JARID2, ACTB, PHF19, SETD3, MORF4L2, ERCC6, JADE2, TADA1, ING1, NFRKB, MCM6, H2BC15, TADA3, TAF12, MIS18A, SIRT1, BPTF, CARM1, GATAD2A, SIRT4, RSF1, DPF3, TP53BP1, PRDM4, PRDM16, BRD3, H1-2, TRIM66, PHF3, ATAD2B, ZW10, NDC80, ING4, BAZ2B, INTS12, SPC25, SSRP1, NCOA1, PAK2, SKA3, H4C14, PHF6, RPS6KA5, SMARCA1, SRCAP, NFE2, EZH1, CBX3, ASH1L, TERF2, UNG, CDK3, HDGFL3, SMARCD2, HLCS, ENY2, HDAC2, HDAC3, JAK2, BAP1, SMARCAL1, MCM2, HMGN2, LRWD1, HAT1, PRMT7, BRD8, NFYB, PRMT3, HLTF, MTA1, SETD7, SFMBT1, UBR7, SMARCA4, NUF2, TET3, DAPK3, USP22, LMNB2, HDAC7, MAZ, PHF14, RUVBL2, ZMYND11, UHRF2, BRD9, SMARCAD1, HASPIN, BRPF1, HDAC1, KDM2B, APBB1, ASH2L, BRWD3, HMGA1, RING1, PRMT6, MTA3, BAZ1A, KDM4A, SUZ12, H2AC6, SETD1A, SETMAR, ABRAXAS2, PHIP, ABRAXAS1, UTY, SMARCE1, BRD4, BABAM1, MACROH2A2, CHRAC1, MECP2, ATXN7L3, ACTR8, UHRF1, BAZ2A, SETDB1, SIN3A, H4C16, KDM4C, MAP3K20, SLK, SMARCD1, MCM7, SETD2, JADE3, BRPF3, ATF7IP, UBR2, L3MBTL3, FBXL19, AURKB, MBD5, UBE2B, H4C8, RUVBL1, KAT8, H2BC11, HUWE1, UBR1, PCGF1, SIRT2, BRCA2, H2BC21, POLE3, L3MBTL1, SMARCA5, REST, RNF8, ARID2, KEAP1, EP400, MBD2, PARP8, ATRX, KAT2A, CHD1L, KDM3B, H2AZ2, KDM4D, HDAC11, CHD1, H3-3A, AIRE, ATAD2, HDGF, HDAC4, USP3, MSL2, CBX1, ATR, CBX5, ZMYM5, ASXL2, SERPINE1, MCRS1, MBD6, PHF10, SETD6, WDR82, PARP4, NCOR2, TRIM28, HDGFL2, STK4, L3MBTL2, ORC1, JADE1, RAI1, KNTC1, KDM4B, H3-3B, CBX4, PARP16, ATF7IP2, SAP30, EPC1, USP46, PRMT5, CBX6, MCM5, ASXL1, KDM5B, CXXC1, PRDM6, PRKDC, UBE2A, ACTR3B, PRDM5, MEN1, NFYC, RAD18, RBBP4, BRD2, DNMT3B, MSL3, UCHL5, SETD4, TRIM24, BAZ1B, CDK5, DNMT1, RBBP5, EPC2, TET2, EZH2, HMGN3, MEAF6, CHD3, RNF2, LMNB1, CBX8, MCM3, CDK17, PHF11, MORF4L1, MBTD1, SMARCC1, SMYD3, FEN1, PHF21A, SRC, SKA1, SIRT7, RAG1, OGA, TFPT, YY1, H2AZ1, CHD6, KMT2A, PRKCD, BRD1, BMI1, KDM6B, TET1, OGT, INO80C, SMC1A, PCGF2, RBBP7, PRDM1, USP7, RCOR1, USP16, CDYL, H2BC5, GATAD2B, PARP1, CBX2, EP300, TAF9, MAP3K12, OIP5, RAD54B, KMT5A, BABAM2, NFYA, DMAP1, ATXN7, PKN1, ACTL6A, SETD1B, NEK6, INO80, USP21, KDM1A, VRK1, ING2, PRMT1, MDC1, GTF3C4, KMT5B, SP140, PARP15, SUV39H1, MTF2, CDYL2, PRDM15, KDM2A, PRDM10, JMJD6, PRDM11, ASF1B, INO80D, ING5, PARP10, SIN3B, RAD54L, SP140L, NAT10, ZMYM1, SMYD5, HMGN1, HDAC9, KAT6A, DSN1, YEATS4, GLYR1, SGF29, PHC1, ATAT1, ATF2, RNF40, ACTR6, ARID1B, SIRT6, PRDM14, DPY30, RPS6KA4, KDM1B, VPS72, DOT1L, MACROH2A1, CHAF1A, BRCA1, PHF1, ACTA1, PHF5A, SFMBT2, PHF7, KDM5A, INO80E, SETD5, NSL1, HMGN5, PHF20L1, SMYD2, BRDT, HDAC5, ATM, RNF20, PAF1, ASF1A, USP12, HDAC6, UIMC1, PPP4C, SP100, PHF23, HMG20B, PPP5C, CSNK2A1, ZMYND8, JMJD1C, SMARCA2, KDM3A, SMYD4, NCOR1, ELP3, KDM6A, CHD2

Column: NIHMS866722-supplement-2.xlsx-ST5_Novel_Gene_Sets-Unnamed_4
Caption: annotated with relevant clinical information and careful histopathologic review by several experienced hepatobiliary pathologists (**Table S1**)
Genes (107): MECOM, ATAD2, TP53BP1, PHF20, SP140, HMGN3, VPS72, SMARCA2, ATAD2B, SMARCA5, GATAD2A, RUVBL1, ZMYM6, ATRX, BABAM1, MBD2, SMC1A, BRD2, TRIM24, AIRE, GLYR1, JADE1, SMARCA1, PHF3, ZMYND8, CBX1, RAD18, SMARCA4, TRIM28, HMGN5, CHD8, ZMYM5, MORF4L2, ABRAXAS1, PHF23, BRD8, PHF1, HMGN2, PAF1, ING3, SMARCAL1, PHF14, MSL3, BRWD3, PHF21A, TDRD3, CHD1L, RAG1, SMARCC1, NBN, CHD2, MBTD1, CBX5, SMARCAD1, ASF1B, TRIM66, JADE3, MORF4L1, PHF5A, PHF7, LRWD1, SP140L, PHF19, BRPF3, HMGN1, PHIP, RUVBL2, SFMBT1, BAZ1A, ZMYND11, BRD3, ING5, BRD1, BRD7, JADE2, CHD6, BRDT, KEAP1, ZMYM4, BRD9, ING2, BAZ2B, HIRA, PHF2, GATAD2B, ASF1A, ING4, BAZ2A, MDC1, BRWD1, PHF6, PHF8, SERPINE1, SGF29, SRCAP, ING1, ACTR6, BRPF1, CHD1, ZMYM1, PCNA, SMARCB1, BRD4, SFMBT2, PHF20L1, CBX3, APBB1

Column: NIHMS866722-supplement-2.xlsx-ST5_Novel_Gene_Sets-Unnamed_5
Caption: annotated with relevant clinical information and careful histopathologic review by several experienced hepatobiliary pathologists (**Table S1**)
Genes (147): PARP12, CARM1, CREBBP, UHRF1, TAF9, BABAM2, NEK9, SETDB2, KAT5, SETMAR, PRDM15, DOT1L, PRDM7, TAF12, MAP3K12, EHMT1, RPS6KA4, NEK6, AURKB, CDK17, ASH1L, OGA, NCOA6, DAPK3, SETD7, UBR1, MST1, PARP10, UBR5, CLOCK, SETD6, HAT1, PAK2, SMYD4, PARP11, PRMT3, PRMT6, PARP1, UBR7, SMYD3, TRIM33, TAF6L, PRKDC, PRDM8, TAF1L, RNF8, RING1, CHUK, PRDM4, RNF168, NAT10, KMT5A, PARP2, NSD1, GTF3C4, SETD5, SETD1A, PKN1, EZH1, STK4, PRDM2, EZH2, PARP4, PRDM11, KAT7, KAT6B, OGT, NSD3, SLK, TAF5L, PRMT2, PRMT7, KMT5B, SMYD2, UBR4, SETDB1, SETD2, RNF2, PRDM5, SUV39H1, JAK2, KAT2A, SET, PARP16, BRCC3, EP300, HLCS, RNF20, RPS6KA5, UBE2B, BAZ1B, SETD1B, KAT8, PARP8, MAP3K20, ATAT1, CDK3, PRMT5, SRC, PRKCB, RNF40, UBE2A, SHPRH, EHMT2, PRKCD, KMT2E, PRDM6, TAF10, KAT6A, PRMT1, KMT2A, SETD4, KMT5C, CSNK2A1, UBR3, PARP15, UCHL5, SUV39H2, ATM, DTX3L, KMT2C, VRK1, HASPIN, CDK5, TAF1, ATR, PARP14, SMYD5, PARP9, PARP6, PRDM10, UBR2, ELP3, HUWE1, NCOA1, CDYL, TAF3, NCOA3, ATF2, PRDM16, PARP3, UHRF2, PRDM14, SETD3, CDYL2, PRDM1, BMI1

Column: NIHMS866722-supplement-2.xlsx-ST5_Novel_Gene_Sets-Unnamed_6
Caption: annotated with relevant clinical information and careful histopathologic review by several experienced hepatobiliary pathologists (**Table S1**)
Genes (52): SIRT4, USP12, UTY, SIRT7, KDM2A, RIOX2, KDM6A, KDM4A, HDAC5, KDM8, KDM5D, HDAC1, SIRT6, KDM4B, USP7, EYA2, KDM2B, SIRT2, MYSM1, HDAC4, USP16, SIRT3, JMJD6, USP3, KDM5C, USP22, HDAC3, PPP4C, KDM7A, KDM5B, HDAC8, PPP5C, KDM4C, HDAC10, KDM5A, HDAC9, HDAC11, KDM3A, SIRT5, JARID2, KDM1A, HDAC2, KDM4D, KDM6B, HDAC6, JMJD1C, USP21, HDAC7, USP46, KDM3B, KDM1B, SIRT1

Column: NIHMS866722-supplement-2.xlsx-ST5_Novel_Gene_Sets-Unnamed_7
Caption: annotated with relevant clinical information and careful histopathologic review by several experienced hepatobiliary pathologists (**Table S1**)
Genes (49): RAI1, PHF13, KNTC1, SMARCD2, ACTA1, INO80D, NSL1, ARID1B, INO80E, RAD54B, ARID2, EPC2, MIS12, SKA2, OIP5, SKA3, DPF3, ACTB, SMARCC2, CHRAC1, PHF10, SMARCD3, MIS18BP1, INO80C, INO80B, ACTR8, SMARCD1, HLTF, TFPT, SMARCE1, NFRKB, NUF2, ACTR5, DPF2, RAD51, ACTR3B, SKA1, NDC80, INO80, ARID1A, MIS18A, DSN1, CHD7, PBRM1, POLE3, RAD54L, ACTL6A, SPC25, PHF11

Column: NIHMS866722-supplement-2.xlsx-ST5_Novel_Gene_Sets-Unnamed_8
Caption: annotated with relevant clinical information and careful histopathologic review by several experienced hepatobiliary pathologists (**Table S1**)
Genes (64): AP2A1, SCML2, MEN1, TADA2B, NFE2, RBBP5, CBX7, MSL2, WDR82, CXXC1, CBX8, CBX2, PCGF1, L3MBTL3, L3MBTL2, BRCA1, RBBP4, ABRAXAS2, ORC1, ATXN7L3, TADA1, BAP1, L3MBTL4, MEAF6, ATXN7, RBBP7, BRCA2, ATF7IP2, NFYA, CBX4, JARID2, CBX6, SCMH1, PHC1, MTF2, ATF7IP, UIMC1, MCRS1, PCGF2, TADA3, L3MBTL1, YEATS4, DAXX, MYC, SUPT7L, WDR5, SUPT3H, EED, AEBP2, FBXL19, SUZ12, MTF1, ENY2, EPC1, EP400, ASH2L, PHC3, MBD1, NFYB, HCFC1, PHC2, DPY30, TRRAP, NFYC

Column: NIHMS866722-supplement-2.xlsx-ST5_Novel_Gene_Sets-Unnamed_9
Caption: annotated with relevant clinical information and careful histopathologic review by several experienced hepatobiliary pathologists (**Table S1**)
Genes (18): CHD4, ZMYM2, HMG20B, RCOR1, REST, SAP30, CHD3, BPTF, MTA1, MAZ, PHF12, ZMYM3, ASXL2, ASXL1, NCOR2, MTA2, NCOR1, MTA3

Column: NIHMS866722-supplement-2.xlsx-ST5_Novel_Gene_Sets-Unnamed_10
Caption: annotated with relevant clinical information and careful histopathologic review by several experienced hepatobiliary pathologists (**Table S1**)
Genes (41): LMNA, SIN3A, YY1, ESCO2, CHAF1A, HJURP, MCM2, MCM3, SIN3B, MBD6, HMGA1, RSF1, MCM6, TET2, HDGF, INTS12, MCM7, DMAP1, LMNB1, TERF2, UNG, TET1, ESCO1, MECP2, LMNB2, SP100, TET3, MBD4, DNMT3A, ERCC6, DNMT1, DNMT3B, HDGFL3, SSRP1, MBD3, MBD5, MCM4, MCM5, HMGN4, HDGFL2, FEN1

Column: NIHMS866722-supplement-2.xlsx-ST5_Novel_Gene_Sets-Unnamed_11
Caption: annotated with relevant clinical information and careful histopathologic review by several experienced hepatobiliary pathologists (**Table S1**)
Genes (23): H1-2, H4C16, H1-10, H2BC11, H3C6, H4C14, H2BC12, MACROH2A2, H2AC6, H3-3B, H4C8, H2BC5, MACROH2A1, H2AJ, H2BC15, H2AX, CENPA, H2AZ2, H3-3A, H3-5, H2BC21, H2AZ1, H1-0

Column: NIHMS866722-supplement-2.xlsx-ST5_Novel_Gene_Sets-Unnamed_12
Caption: annotated with relevant clinical information and careful histopathologic review by several experienced hepatobiliary pathologists (**Table S1**)
Genes (28): BRD7, SS18L1, BCL11A, ACTL6A, BCL7C, SMARCC1, ACTL6B, ARID1A, ARID1B, SMARCD2, DPF3, SMARCE1, SMARCD1, BCL7B, BCL11B, SMARCD3, ACTB, PHF10, PBRM1, SMARCC2, SMARCB1, BCL7A, BRD9, DPF2, SMARCA2, SMARCA4, ARID2, DPF1

Column: NIHMS866722-supplement-2.xlsx-ST7_Mito_Chr_Mod_Genes-Unnamed_4
Caption: annotated with relevant clinical information and careful histopathologic review by several experienced hepatobiliary pathologists (**Table S1**)
Genes (112): MRPL24, COX6B1, NDUFB10, MRPS25, NDUFB5, COX5B, COX7C, NDUFB2, UQCRC1, MRPL40, UQCRB, NDUFS7, COXFA4, MRPS33, ATP5MG, COX6A1, MRPL38, MRPL12, MRPL28, ATP5ME, IDH2, NDUFS8, MRPS5, NDUFB9, MRPS16, MRPL47, MDH2, NDUFB3, NDUFAB1, NDUFC1, NDUFB11, UQCRH, NDUFA6, TIMM10, ATP5MF, MRPS11, ATP5MC1, ATP5MC3, MRPS15, MRPL2, NDUFA8, TIMM8B, MRPL52, NDUFV1, COX8A, IDH3B, ATP5PO, MRPL21, MRPL22, MRPL41, ACO2, ATP5F1D, FH, NDUFA12, MRPL51, COX5A, MRPL36, ATP5F1E, UQCRFS1, NDUFB8, MRPL34, MRPL43, DLD, NDUFA9, ATP5F1C, COX6C, COX7A2, NDUFS3, IDH3A, UQCR11, SUCLG1, MRPS12, MRPS7, NDUFA1, COX7B, MRPS24, KGD4, TIMM13, MRPL53, NDUFS4, ATP5PD, SDHAF1, NDUFA13, COX4I1, UQCRQ, TIMM17B, NDUFC2, NDUFA3, ATP5MC2, UQCR10, SUCLG2, COX17, NDUFA7, PAM16, MRPL54, NDUFV2, MRPS34, NDUFA2, NDUFA11, NDUFS5, TIMM50, MRPL27, NDUFB6, UQCRHL, MRPL14, NDUFB7, MRPL23, NDUFS6, ATP5PF, NDUFB4, MDH1, CYC1

Column: NIHMS866722-supplement-2.xlsx-ST7_Mito_Chr_Mod_Genes-Unnamed_9
Caption: annotated with relevant clinical information and careful histopathologic review by several experienced hepatobiliary pathologists (**Table S1**)
Genes (11): GOT2, MTHFS, GOT1, CBS, SHMT2, MPST, GSS, GPT, GAMT, PSPH, MTFMT
